Gene lists read by software from the paper's tables and supplementary files (Rummagene). Names were converted to human gene symbols, whatever the organism studied; row order is not kept.

Genes (941): AASDHPPT, ABCA7, ABCC3, ABCC4, ABHD14B, ABLIM1, ABLIM3, ABO, ABR, ACLY, ACO2, ACOT13, ACTC1, ACTN4, ADAT2, ADD1, ADSS2, AGGF1, AGO1, AGO2, AGPAT3, AIDA, AK6, AK9, AKAP10, AKT1, AMFR, AMZ2, ANAPC13, ANAPC16, ANK1, ANKRD12, ANLN, AP2B1, AP3M1, APEX1, APH1A, APLP2, APOBEC3G, APP, ARCN1, ARF4, ARFIP1, ARHGAP18, ARHGDIG, ARL2BP, ARL5A, ARL6IP1, ARL6IP5, ARNT, ARPC1A, ARPP19, ATAD2B, ATF6B, ATG12, ATG4A, ATG4C, ATL3, ATP13A3, ATP1A1, ATP1B1, ATP1B2, ATP2A2, ATP2A3, ATP5F1E, ATP5PF, ATP6V1B2, ATP6V1C1, ATP6V1D, ATP6V1E1, ATP6V1G1, ATPAF1, ATXN2L, AVPR1A, AZIN1, B4GALT3, B4GALT5, BAP1, BBOF1, BCAP29, BCL2L11, BCL2L13, BECN1, BEND7, BIRC2, BLTP2, BLTP3A, BMP2K, BMP8A, BPNT2, BRD7, BSG, BTBD1, BTBD3, BTBD6, BTBD7, BTF3, BZW2, C1D, CA5B, CABP5, CACYBP, CALCOCO2, CALD1, CALR, CAMK1D, CAMLG, CAPZB, CARD6, CASP6, CAT, CAV1, CAV2, CCDC122, CCDC14, CCDC175, CCDC18, CCDC47, CCDC7, CCDC90B, CCND1, CCNG1, CCNI, CCP110, CCSAP, CCT2, CCT6A, CD2AP, CD36, CD82, CD84, CD9, CD96, CDC27, CDC50A, CDC5L, CDH6, CEP20, CEP57L1, CEP63, CEP70, CERS5, CETN2, CFAP97, CHD1L, CHD3, CHML, CHMP2B, CHMP3, CHMP4B, CHP1, CHRAC1, CIAO2A, CISD2, CITED2, CIZ1, CKAP5, CLCC1, CLCN4, CLDND1, CLPTM1L, CMAS, CMBL, CMPK1, CMTM1, CMTM2, CMTM3, CNKSR3, CNN2, CNOT7, COCH, COL24A1, COMMD6, COPS4, COPS8, COPZ1, COTL1, COX11, COX8A, COXFA4, CPED1, CPNE3, CR1L, CRACD, CRAT, CRBN, CREB3L2, CREB5, CREG1, CROT, CRTAP, CSDE1, CSE1L, CSGALNACT2, CSNK1A1, CSNK2A1, CSRP1, CSTA, CTBS, CTCFL, CTDNEP1, CTSZ, CUX1, CYB561A3, CYB5B, CYB5D2, CYB5R4, CYBRD1, CYCS, DAAM1, DBN1, DCBLD2, DCP2, DCUN1D1, DDX41, DEK, DENND4A, DGCR2, DGKD, DIAPH1, DIAPH3, DLG1, DLGAP5, DMAC2L, DMC1, DNAH14, DNAH7, DNAJA1, DNAJB4, DNAJC16, DNAJC8, DPH3, DPP8, DPY19L3, DRC8, DSEL, DSTN, DTD1, DYNC1I2, EBAG9, ECE1, ECH1, EFCAB13, EFCAB14, EFEMP2, EHD2, EID1, EIF1AX, EIF1AY, EIF3H, EIF4EBP2, ELK1, ELOVL6, EMB, ENDOD1, ENSA, ENTPD3, ENTPD5, ENY2, EPSTI1, ERMAP, ESD, ETF1, EVI2A, EVI2B, EVI5, FADS2, FAM13B, FAM149B1, FAM168B, FAM204A, FAM222B, FAM234A, FARSB, FBXL13, FBXO7, FBXW2, FCF1, FCGR3A, FDFT1, FGD4, FGFR1OP2, FLII, FLOT2, FMO5, FN3K, FNTB, FUNDC1, FYCO1, FYRD1, GAB1, GABPA, GABPB2, GALNT1, GANAB, GAPT, GAS2L3, GATAD2A, GCA, GCLM, GDAP2, GET1, GFOD1, GGTA1, GID8, GJA9, GLG1, GLRX5, GLUL, GLYATL2, GLYR1, GMPR, GMPS, GNA12, GNAI2, GNB5, GOLGA7, GOLGA8O, GOLM2, GORASP2, GPBP1, GPBP1L1, GPD1L, GPD2, GRB2, GRK5, GSPT1, GSTK1, GTF3A, GTF3C6, GTSF1, H1-0, HABP4, HAT1, HBD, HBE1, HBG1, HBG2, HDAC1, HDAC2, HDAC6, HDGF, HDLBP, HIGD1A, HLA-E, HMGB1, HMGB2, HMGCS1, HMGN1, HMGN3, HNRNPA0, HNRNPA1, HNRNPK, HNRNPUL1, HNRNPUL2, HOMER2, HOOK3, HP1BP3, HPCAL1, HPSE, HSD17B12, HSD17B4, HSDL2, HSP90AA1, HTRA2, ID2, IDE, IDH1, IDS, IFITM1, IFITM2, IFITM3, IFT122, IGBP1, IGF1R, IMPA2, INPP4B, INTS12, IRAK4, ITGA2, ITGAE, ITGB3, ITGB3BP, IVNS1ABP, JAM2, JCHAIN, JOSD1, KANSL1L, KAT2B, KATNBL1, KCMF1, KCNAB2, KCNN3, KCNT2, KCTD13, KDELR2, KEL, KIAA1143, KIAA1191, KIF15, KIFAP3, KLHDC1, KLHL5, KLRB1, KPNA3, KRIT1, KTI12, LAMP2, LAMP5, LAMTOR3, LAPTM5, LBH, LCA5, LDLRAD3, LGALSL, LGMN, LIN54, LIX1L, LMAN1, LMBRD2, LOX, LRP8, LRRC28, LRRC32, LRRC59, LRRC8D, LRRCC1, LSM1, LSM14A, LSM3, LTA4H, LTBP1, LTBP4, LXN, LZTFL1, MAGT1, MAN1A1, MAN2A1, MAN2A2, MAP2, MAP2K3, MAP4K2, MAP4K4, MAPDA, MAPKAPK2, MBD2, MBOAT2, MBP, MCTP1, MCUR1, MED20, MED4, MEF2C, MEIS3, MELK, METAP1, METTL9, MFAP3, MFSD2B, MGLL, MICOS10, MILR1, MINPP1, MKLN1, MLC1, MLEC, MLF2, MLXIP, MMGT1, MMRN1, MNDA, MORF4L1, MPC2, MPHOSPH9, MPP1, MRPL42, MRPL49, MRPL51, MRRF, MSANTD3, MSN, MTA1, MTERF4, MTIF3, MTMR2, MTR, MTSS2, MTURN, MYADM, MYCBP, MYH9, MYO5A, MZT1, NAA16, NAB1, NABP2, NACA, NACC1, NADK2, NAGA, NBPF26, NCBP2, NDEL1, NDUFB5, NEK1, NEK4, NIPA1, NIPAL3, NIPSNAP3A, NIPSNAP3B, NKIRAS2, NMRK1, NPHP3, NPIPB8, NPRL3, NRAS, NRP2, NSA2, NSD2, NSD3, NTAN1, NUDT21, NUDT3, NUDT4, NXT2, OCIAD1, OCIAD2, OGFRL1, OPN3, OR2L2, ORAI2, ORC4, OS9, OSBP2, OSTM1, OTUD5, P4HB, PABPC3, PABPN1, PANK2, PARK7, PARP6, PBX2, PCBP2, PCMT1, PDE4DIP, PDZD8, PEA15, PEDS1, PELI1, PELI2, PEX3, PFDN1, PFKL, PGAP6, PGM1, PGM2L1, PGRMC2, PHACTR4, PHYKPL, PIK3AP1, PIM1, PITHD1, PITPNM2, PITRM1, PKIG, PKN2, PLBD1, PLEK, PLEKHA3, PLEKHB2, PLEKHF2, PLOD2, PLXNA3, PLXNB3, PMVK, PNKD, PNP, PNPO, POLE2, POLE3, POLI, POLR1D, POLR2K, POMGNT2, POU2F1, PPIF, PPIL1, PPP1CB, PPP1CC, PPP1R14C, PPP1R18, PPP1R3E, PPP1R7, PPP3R1, PRDM1, PRDX1, PRDX5, PRELID3B, PRKACA, PRKCQ, PRKX, PRMT2, PRPS1, PRPSAP1, PRR16, PRRC2C, PRXL2C, PSAP, PSMA2, PSMD11, PSME3IP1, PSMG2, PTBP3, PTER, PTP4A1, PTPN12, PUS7, PXK, QKI, QSER1, QTMAN, RAB10, RAB14, RAB18, RAB4A, RAB5B, RAB6A, RAB7A, RAC2, RALA, RALBP1, RANBP9, RAP2C, RARS1, RASA3, RBM18, RBM3, RBM8A, RC3H2, RCBTB2, RCL1, REEP3, RELCH, RETREG2, RFK, RHAG, RHNO1, RMDN2, RNASEH2B, RNF10, RNF103-CHMP3, RNF130, RNF141, RNF2, RNF208, RNF5, RNF6, RNF7, RNPC3, RNPS1, RO60, RPL14, RPL36A, RPS26, RPS3A, RRAGC, RRAS2, RSL24D1, RTF1, RTF2, RTN4, RWDD4, S100A10, S100A12, S100A8, SACM1L, SAMD4B, SARAF, SAT1, SAV1, SAXO6, SBDS, SC5D, SCOC, SCP2, SDCBP, SDHC, SEC14L1, SEC22B, SEC62, SENP2, SENP6, SERPINB9, SERPING1, SERPINI1, SESTD1, SET, SETDB2, SH3BP5, SH3GLB1, SHISA4, SIAE, SINHCAF, SIRT2, SKA2, SKA3, SKAP1, SKAP2, SLAIN2, SLC10A3, SLC20A2, SLC22A17, SLC24A3, SLC25A20, SLC25A24, SLC25A36, SLC25A40, SLC30A9, SLC35D1, SLC35E1, SLC35E2B, SLC38A5, SLC39A8, SLC39A9, SLC43A3, SLC44A1, SLC48A1, SLC66A2, SLC7A5, SLC7A8, SLC9A6, SLC9D1, SMAD4, SMAP2, SMARCE1, SMG7, SMS, SMYD2, SNAP29, SNCA, SNRNP27, SNRPB2, SNRPD3, SNX12, SNX16, SOCS2, SORD, SORT1, SPCS3, SPECC1, SPINT2, SPTBN1, SPX, SREBF2, SRF, SRP14, SRSF6, SSH1, ST3GAL5, ST6GAL1, ST8SIA6, STAM2, STAMBP, STAT3, STAT5B, STIL, STIP1, STK4, STRAP, STRN3, STXBP1, SUB1, SUMF2, SUMO1, SURF4, SUSD1, SVIP, SYT11, SZRD1, TACC1, TAF6, TAF9, TANGO2, TANK, TAPBP, TAPT1, TBC1D9B, TBCD, TBCEL, TBL1X, TBPL1, TC2N, TCEAL8, TCF25, TCP1, TDG, TESC, TESPA1, TET2, TEX10, TEX2, TEX261, TFDP2, TFPI, TGOLN2, THBS1, THOC7, THRAP3, TICAM2, TIMP3, TIPRL, TLE5, TLK1, TM9SF3, TMBIM6, TMED10, TMED5, TMED7, TMED7-TICAM2, TMED9, TMEM109, TMEM123, TMEM14C, TMEM154, TMEM163, TMEM167A, TMEM170A, TMEM183A, TMEM245, TMEM248, TMEM41A, TMEM63A, TMEM63B, TMEM70, TMEM9B, TMOD3, TMTC3, TMX1, TMX2, TMX4, TNFAIP8, TNFSF13B, TNPO3, TNXB, TOGARAM1, TOMM34, TOMM5, TPCN1, TPGS2, TPM1, TPT1, TRHDE, TRIM10, TRIM24, TRIP12, TSPAN31, TSPAN9, TSPYL2, TSR2, TTC3, TTC7B, TTLL7, TTYH3, TUBB, TWSG1, TXN, TXNDC11, TXNDC12, TXNDC16, TXNDC5, UBA3, UBE2A, UBE2D1, UBE2E1, UBE2Q1, UBE2V2, UBE2Z, UBL3, UBLCP1, UBN2, UCHL5, UCP2, UFC1, UFM1, UGGT2, UHMK1, URM1, USP12, USP21, VAMP4, VAPA, VBP1, VCF2, VEZT, VIM, VMA21, VNN1, VOPP1, VPS37A, VRK2, VTI1B, VWF, WASF2, WASF3, WASL, WBP1, WBP11, WDR45B, WDTC1, WHAMM, WHR1, WWC3, WWP1, XK, XRCC5, YBX1, YBX3, YWHAB, YWHAQ, ZBTB38, ZBTB41, ZBTB7B, ZC3H12C, ZC3H13, ZC3H7B, ZCCHC17, ZCCHC2, ZDHHC2, ZDHHC3, ZER1, ZFP91, ZHX1, ZMAT2, ZMYM5, ZNF25, ZNF326, ZNF385C, ZNF562, ZNF592, ZNF664
Column: 2021_279636_LACEY_MATERIALS_SUPPL.xlsx-Table_S6-Unnamed_7

Genes (966): AASDHPPT, ABCA7, ABCC3, ABCC4, ABHD14B, ABLIM1, ABLIM3, ABO, ABR, ACLY, ACO2, ACOT13, ACTC1, ACTN4, ADAT2, ADD1, ADSS2, AGGF1, AGO1, AGO2, AGPAT1, AGPAT3, AIDA, AK6, AK9, AKAP10, AKT1, AMFR, AMZ2, ANAPC13, ANAPC16, ANK1, ANKRD12, ANLN, AP2B1, AP3M1, APEX1, APH1A, APLP2, APOBEC3G, APP, ARCN1, ARF4, ARFIP1, ARHGAP18, ARHGDIG, ARL2BP, ARL5A, ARL6IP1, ARL6IP5, ARLN, ARNT, ARPC1A, ARPP19, ATAD2B, ATF6B, ATG12, ATG4A, ATG4C, ATL3, ATP13A3, ATP1A1, ATP1B1, ATP1B2, ATP2A2, ATP2A3, ATP5F1E, ATP5PF, ATP6V1B2, ATP6V1C1, ATP6V1D, ATP6V1E1, ATP6V1G1, ATPAF1, ATXN2L, AVPR1A, AZIN1, B4GALT3, B4GALT5, BAP1, BBOF1, BCAP29, BCL2L11, BCL2L13, BECN1, BEND7, BIRC2, BLTP2, BLTP3A, BMP2K, BMP8A, BPNT2, BRD7, BSG, BTBD1, BTBD3, BTBD6, BTBD7, BTF3, BZW2, C11orf58, C12orf75, C12orf76, C17orf113, C18orf32, C1D, C2orf66, C6orf62, C9orf78, CA5B, CABP5, CACYBP, CALCOCO2, CALD1, CALR, CAMK1D, CAMLG, CAPZB, CARD6, CASC3, CASP6, CAT, CAV1, CAV2, CCDC122, CCDC14, CCDC175, CCDC18, CCDC32, CCDC47, CCDC7, CCDC90B, CCND1, CCNG1, CCNI, CCP110, CCSAP, CCT2, CCT6A, CD2AP, CD36, CD82, CD84, CD9, CD96, CDC27, CDC50A, CDC5L, CDH6, CEP20, CEP57L1, CEP63, CEP70, CERS5, CETN2, CFAP97, CHD1L, CHD3, CHML, CHMP2B, CHMP3, CHMP4B, CHP1, CHRAC1, CIAO2A, CISD2, CITED2, CIZ1, CKAP5, CLCC1, CLCN4, CLDND1, CLPTM1L, CMAS, CMBL, CMPK1, CMTM1, CMTM2, CMTM3, CNKSR3, CNN2, CNOT7, COCH, COL24A1, COMMD6, COPS4, COPS8, COPZ1, COTL1, COX11, COX8A, COXFA4, CPED1, CPLANE1, CPNE3, CR1L, CRACD, CRAT, CRBN, CREB3L2, CREB5, CREG1, CROT, CRTAP, CSDE1, CSE1L, CSGALNACT2, CSNK1A1, CSNK2A1, CSRP1, CSTA, CTBS, CTCFL, CTDNEP1, CTSZ, CUX1, CYB561A3, CYB5B, CYB5D2, CYB5R4, CYBRD1, CYCS, DAAM1, DBN1, DCBLD2, DCP2, DCUN1D1, DDX41, DEK, DENND4A, DGCR2, DGKD, DIAPH1, DIAPH3, DLG1, DLGAP5, DMAC2L, DMC1, DNAH14, DNAH7, DNAJA1, DNAJB4, DNAJC16, DNAJC8, DPH3, DPP8, DPY19L3, DRC8, DSEL, DSTN, DTD1, DYNC1I2, EBAG9, ECE1, ECH1, EFCAB13, EFCAB14, EFEMP2, EHD2, EID1, EIF1AX, EIF1AY, EIF3H, EIF4EBP2, ELK1, ELOVL6, EMB, ENDOD1, ENSA, ENTPD3, ENTPD5, ENY2, EPSTI1, ERMAP, ESD, ETF1, EVI2A, EVI2B, EVI5, FADS1, FADS2, FAM13B, FAM149B1, FAM168B, FAM204A, FAM222B, FAM234A, FARSB, FBXL13, FBXO7, FBXW2, FCF1, FCGR3A, FDFT1, FGD4, FGFR1OP2, FLII, FLOT2, FMO5, FN3K, FNTB, FUNDC1, FYCO1, FYRD1, GAB1, GABPA, GABPB2, GALNT1, GANAB, GAPT, GAS2L3, GATAD2A, GCA, GCLM, GDAP2, GET1, GFOD1, GGTA1, GID8, GJA9, GLG1, GLRX5, GLUL, GLYATL2, GLYR1, GMPR, GMPS, GNA12, GNAI2, GNB5, GOLGA7, GOLGA8O, GOLM2, GORASP2, GPBP1, GPBP1L1, GPD1L, GPD2, GPR108, GRB2, GRK5, GSPT1, GSTK1, GTF3A, GTF3C6, GTSF1, H1-0, HABP4, HAT1, HBD, HBE1, HBG1, HBG2, HDAC1, HDAC2, HDAC6, HDGF, HDLBP, HIGD1A, HLA-E, HMGB1, HMGB2, HMGCS1, HMGN1, HMGN3, HNRNPA0, HNRNPA1, HNRNPK, HNRNPUL1, HNRNPUL2, HOMER2, HOOK3, HP1BP3, HPCAL1, HPSE, HSD17B12, HSD17B4, HSDL2, HSP90AA1, HTRA2, ID2, IDE, IDH1, IDS, IFITM1, IFITM2, IFITM3, IFT122, IGBP1, IGF1R, IMPA2, INPP4B, INTS12, IRAK4, ITGA2, ITGAE, ITGB3, ITGB3BP, IVNS1ABP, JAM2, JCHAIN, JOSD1, KANSL1L, KAT2B, KATNBL1, KCMF1, KCNAB2, KCNN3, KCNT2, KCTD13, KDELR2, KEL, KIAA1143, KIAA1191, KIF15, KIFAP3, KLHDC1, KLHL5, KLRB1, KPNA3, KRIT1, KTI12, LAMP2, LAMP5, LAMTOR3, LAPTM5, LBH, LCA5, LDLRAD3, LGALSL, LGMN, LIN54, LIX1L, LMAN1, LMBRD2, LOX, LRP8, LRRC28, LRRC32, LRRC59, LRRC8D, LRRCC1, LSM1, LSM14A, LSM3, LTA4H, LTAP1, LTBP1, LTBP4, LXN, LZTFL1, MAGT1, MAN1A1, MAN2A1, MAN2A2, MAP2, MAP2K3, MAP4K2, MAP4K4, MAPDA, MAPKAPK2, MBD2, MBOAT2, MBP, MCTP1, MCUR1, MED20, MED4, MEF2C, MEIS3, MELK, METAP1, METTL9, MFAP3, MFSD2B, MGLL, MICOS10, MILR1, MINPP1, MKLN1, MLC1, MLEC, MLF2, MLXIP, MMGT1, MMRN1, MNDA, MORF4L1, MPC2, MPHOSPH9, MPP1, MRPL42, MRPL49, MRPL51, MRRF, MSANTD3, MSN, MTA1, MTERF4, MTIF3, MTMR2, MTR, MTSS2, MTURN, MYADM, MYCBP, MYH9, MYO5A, MZT1, NAA16, NAB1, NABP2, NACA, NACC1, NADK2, NAGA, NBPF26, NCBP2, NDEL1, NDUFB5, NEK1, NEK4, NFATC2IP, NIPA1, NIPAL3, NIPSNAP3A, NIPSNAP3B, NKIRAS2, NMRK1, NPHP3, NPIPB8, NPRL3, NRAS, NRP2, NSA2, NSD2, NSD3, NTAN1, NUDT21, NUDT3, NUDT4, NXT2, OCIAD1, OCIAD2, OGFRL1, OPN3, OR2L2, ORAI2, ORC4, OS9, OSBP2, OSTM1, OTUD5, P4HB, PABPC1, PABPC3, PABPN1, PALS2, PANK2, PARK7, PARP6, PBX2, PCBP2, PCMT1, PDE4DIP, PDZD8, PEA15, PEDS1, PELI1, PELI2, PEX3, PFDN1, PFKL, PGAP6, PGM1, PGM2L1, PGRMC2, PHACTR4, PHYKPL, PIK3AP1, PIM1, PITHD1, PITPNM2, PITRM1, PKIG, PKN2, PLBD1, PLEK, PLEKHA3, PLEKHB2, PLEKHF2, PLOD2, PLXNA3, PLXNB3, PMVK, PNKD, PNP, PNPO, POLE2, POLE3, POLI, POLR1D, POLR2K, POMGNT2, POU2F1, PPIF, PPIL1, PPP1CB, PPP1CC, PPP1R14C, PPP1R18, PPP1R3E, PPP1R7, PPP3R1, PRDM1, PRDX1, PRDX5, PRELID3B, PRKACA, PRKCQ, PRKX, PRMT2, PRPS1, PRPSAP1, PRR16, PRRC2C, PRXL2C, PSAP, PSMA2, PSMD11, PSME3IP1, PSMG2, PTBP3, PTER, PTMA, PTP4A1, PTPN12, PUS7, PXK, PYCR2, QKI, QSER1, QTMAN, RAB10, RAB14, RAB18, RAB4A, RAB5B, RAB6A, RAB7A, RAC2, RALA, RALBP1, RANBP9, RAP2C, RARS1, RASA3, RBBP8, RBM18, RBM3, RBM8A, RC3H2, RCBTB2, RCL1, REEP3, RELCH, RETREG2, RFK, RHAG, RHNO1, RMDN2, RNASEH2B, RNF10, RNF103-CHMP3, RNF130, RNF141, RNF2, RNF208, RNF5, RNF6, RNF7, RNPC3, RNPS1, RO60, RPL14, RPL36A, RPS26, RPS3A, RRAGC, RRAS2, RSL24D1, RTF1, RTF2, RTN4, RTRAF, RWDD4, S100A10, S100A12, S100A8, SACM1L, SAMD4B, SARAF, SAT1, SAV1, SAXO6, SBDS, SC5D, SCOC, SCP2, SDCBP, SDHC, SEC14L1, SEC22B, SEC62, SENP2, SENP6, SERPINB9, SERPING1, SERPINI1, SESTD1, SET, SETDB2, SH3BP5, SH3GLB1, SHISA4, SIAE, SINHCAF, SIRT2, SKA2, SKA3, SKAP1, SKAP2, SLAIN2, SLC10A3, SLC20A2, SLC22A17, SLC24A3, SLC25A20, SLC25A24, SLC25A36, SLC25A40, SLC30A9, SLC35D1, SLC35E1, SLC35E2B, SLC38A5, SLC39A8, SLC39A9, SLC43A3, SLC44A1, SLC48A1, SLC66A2, SLC7A5, SLC7A8, SLC9A6, SLC9D1, SMAD4, SMAP2, SMARCE1, SMG7, SMS, SMYD2, SNAP29, SNCA, SNRNP27, SNRPB2, SNRPD3, SNX12, SNX16, SOCS2, SORD, SORT1, SPCS3, SPECC1, SPINT2, SPTBN1, SPX, SREBF2, SRF, SRP14, SRSF6, SSH1, ST3GAL5, ST6GAL1, ST7, ST8SIA6, STAM2, STAMBP, STAT3, STAT5B, STIL, STIP1, STK4, STRAP, STRN3, STXBP1, SUB1, SUMF2, SUMO1, SURF4, SUSD1, SVIP, SYNGAP1, SYT11, SZRD1, TACC1, TAF6, TAF9, TANGO2, TANK, TAPBP, TAPT1, TBC1D9B, TBCD, TBCEL, TBL1X, TBPL1, TC2N, TCEAL8, TCF25, TCP1, TDG, TESC, TESPA1, TET2, TEX10, TEX2, TEX261, TFDP2, TFPI, TGOLN2, THBS1, THOC7, THRAP3, TICAM2, TIMP3, TIPRL, TLE5, TLK1, TM9SF3, TMBIM6, TMED10, TMED5, TMED7, TMED7-TICAM2, TMED9, TMEM109, TMEM123, TMEM14C, TMEM154, TMEM163, TMEM167A, TMEM170A, TMEM183A, TMEM245, TMEM248, TMEM41A, TMEM63A, TMEM63B, TMEM70, TMEM9B, TMOD3, TMTC3, TMX1, TMX2, TMX4, TNFAIP8, TNFSF13B, TNPO3, TNXB, TOGARAM1, TOMM34, TOMM5, TPCN1, TPGS2, TPM1, TPT1, TRHDE, TRIM10, TRIM24, TRIP12, TSPAN31, TSPAN9, TSPYL2, TSR2, TTC3, TTC7B, TTLL7, TTYH3, TUBB, TWSG1, TXN, TXNDC11, TXNDC12, TXNDC16, TXNDC5, UBA3, UBE2A, UBE2D1, UBE2E1, UBE2Q1, UBE2V2, UBE2Z, UBL3, UBLCP1, UBN2, UCHL5, UCP2, UFC1, UFM1, UGGT2, UHMK1, URM1, USP12, USP21, VAMP4, VAPA, VBP1, VCF2, VEZT, VIM, VMA21, VNN1, VOPP1, VPS37A, VRK2, VTI1B, VWF, WASF2, WASF3, WASL, WBP1, WBP11, WDR45B, WDTC1, WHAMM, WHR1, WWC3, WWP1, XK, XRCC5, YBX1, YBX3, YWHAB, YWHAQ, ZBTB38, ZBTB41, ZBTB7B, ZC3H12C, ZC3H13, ZC3H7B, ZCCHC17, ZCCHC2, ZDHHC2, ZDHHC3, ZER1, ZFP91, ZHX1, ZMAT2, ZMYM5, ZNF25, ZNF326, ZNF385C, ZNF562, ZNF592, ZNF664
Column: 2021_279636_LACEY_MATERIALS_SUPPL.xlsx-Table_S6-Unnamed_8

Genes (53): ACTN4, AKTIP, ARCN1, ARF4, ARRB1, ATG4A, ATG4C, BTF3, CHMP2B, CHMP3, CHMP6, COPZ1, DAB2, DDX19B, DENND1B, DGKD, ENY2, ERC1, HOOK3, KDELR2, LCA5, LMAN1, LYST, MLC1, MVB12B, MYH9, NACA, NXT2, PLEKHF2, PSEN1, RAB14, RAB18, RAB3C, RAB4A, RAB5B, RAB6B, RAB7A, RNF103-CHMP3, SCFD2, SEC22A, SEC22B, SENP2, SNAP29, SNX12, SNX24, STXBP1, TMED5, TMED7, TMED7-TICAM2, TMED9, VPS37A, VPS37B, VPS53
Column: 2021_279636_LACEY_MATERIALS_SUPPL.xlsx-Table_S8-Unnamed_1

Genes (47): ADD1, ANLN, ARFIP1, ARHGAP18, ATXN2L, BSG, BZW2, CALD1, CAPZB, CD2AP, CHMP2B, CHMP4B, CKAP5, CNN2, DBN1, DIAPH3, DLG1, EPS15L1, ERC1, ESYT2, H3C1, H3C10, H3C2, H3C4, HDLBP, HNRNPK, IDH1, LRRC59, MYH9, PARK7, PCMT1, PKN2, PRDX1, RAB10, RARS1, RPL14, RPS26, RTN4, SDCBP, SH3GLB1, SPTBN1, STX5, TMOD3, TWF2, VAPA, WASF2, YWHAB
Column: 2021_279636_LACEY_MATERIALS_SUPPL.xlsx-Table_S8-Unnamed_2

Genes (44): ADD1, ANLN, ARFIP1, ARHGAP18, ATXN2L, BSG, BZW2, CALD1, CAPZB, CHMP2B, CHMP4B, CKAP5, CNN2, DBN1, DIAPH3, EPS15L1, ERC1, ESYT2, H3C1, H3C10, H3C2, H3C4, HDLBP, HNRNPK, IDH1, LRRC59, PARK7, PCMT1, PKN2, PRDX1, RAB10, RARS1, RPL14, RPS26, RTN4, SDCBP, SH3GLB1, SPTBN1, STX5, TMOD3, TWF2, VAPA, WASF2, YWHAB
Column: 2021_279636_LACEY_MATERIALS_SUPPL.xlsx-Table_S8-Unnamed_3

Genes (48): ADD1, ANLN, ARFIP1, ARHGAP18, ATXN2L, BSG, BZW2, CALD1, CAPZB, CD2AP, CHMP2B, CHMP4B, CKAP5, CNN2, DBN1, DIAPH3, DLG1, EPS15L1, ERC1, ESYT2, FLOT2, H3C1, H3C10, H3C2, H3C4, HDLBP, HNRNPK, IDH1, LRRC59, MYH9, PARK7, PCMT1, PKN2, PRDX1, RAB10, RARS1, RPL14, RPS26, RTN4, SDCBP, SH3GLB1, SPTBN1, STX5, TMOD3, TWF2, VAPA, WASF2, YWHAB
Column: 2021_279636_LACEY_MATERIALS_SUPPL.xlsx-Table_S8-Unnamed_4

Genes (94): AGPAT3, AHCYL2, APEX1, APH1A, ARCN1, ARL6IP5, ASPH, ATL3, ATP1A1, ATP2A2, ATP2A3, BCAP29, BECN1, BFAR, CALR, CAMLG, CAPN2, CAT, CAV1, CCDC47, CDC50A, CERS5, CHP1, CISD2, CLCC1, CPED1, CRAT, CREB3L2, CRTAP, CTSZ, CYB5R4, DDX41, DLG1, DPM1, DUS2, ELOVL6, ENTPD5, FDFT1, FMO5, GLYATL2, HADHB, HSD17B3, HTRA2, KDELR2, KIFAP3, LRRC59, MAN1A1, MCTP1, MGST2, MINPP1, MLC1, MLEC, MSRB3, MYO5A, P4HB, PARK7, PEX3, PLEKHF2, PLOD2, POMGNT2, POU2F1, PPP1R15A, PRKCD, PSEN1, PTP4A1, RAB32, RNF122, RRAS2, RTN4, SEC62, SERAC1, SET, SPCS3, SREBF2, SUMF2, TAPBP, TEX2, TFPI, THBS1, TICAM2, TMBIM6, TMED10, TMED7, TMED9, TMX1, TMX4, TXNDC11, TXNDC5, UGGT2, VAPA, VRK2, VWF, ZDHHC2, ZFAND2B
Column: 2021_279636_LACEY_MATERIALS_SUPPL.xlsx-Table_S8-Unnamed_5

Genes (94): AGPAT3, AMFR, APH1A, ARCN1, ARL6IP1, ARL6IP5, ASPH, ATF6B, ATL3, ATP2A2, ATP2A3, BCAP29, BECN1, CARD19, CAV1, CERS5, CISD2, COPA, COPZ1, CREB3L2, CTDNEP1, CYB5R4, DLG1, DPM1, ELOVL6, FADS2, FAR2, FDFT1, FMO5, GALNT1, GET1, HSD17B12, HSD17B3, HTRA2, IRAG2, JKAMP, KDELR2, LCLAT1, LMAN1, LRRC59, LRRC8D, MBOAT2, MGLL, MGST2, MLEC, OS9, PEDS1, PIGU, PLA2G4A, PLOD2, POMGNT2, PPP1R15A, PSEN1, RAB10, RAB18, RAB6A, REEP3, RHEB, RNF5, RTN4, SACM1L, SC5D, SDCBP, SEC22A, SEC22B, SEC62, SLC35D1, SLC9A6, SORT1, SPCS3, SREBF2, STX5, SURF4, SVIP, TAPBP, TBXAS1, TESPA1, TMBIM6, TMCC1, TMED10, TMED5, TMED7, TMED7-TICAM2, TMED9, TMEM106C, TMEM170A, TMX1, TXNDC11, VAPA, VKORC1, VMA21, VRK2, VTI1B, WLS
Column: 2021_279636_LACEY_MATERIALS_SUPPL.xlsx-Table_S8-Unnamed_6

Genes (19): CHMP2B, CHMP3, CHMP4B, CHMP6, CLCN4, CYB561A3, IFITM3, LAMP2, MVB12B, PIP4P2, RAB7A, RNF103, SNX16, TICAM2, TMED7, TSPAN15, VPS37A, VPS37B, VTI1B
Column: 2021_279636_LACEY_MATERIALS_SUPPL.xlsx-Table_S8-Unnamed_7

Genes (18): CHMP2B, CHMP3, CTNS, FYCO1, LAMP2, LGMN, MVB12B, MYO5A, PIK3C3, RAB14, RAB7A, RAPGEF2, RNF103, SLA2, SLC9A6, SNX16, TICAM2, TMED7
Column: 2021_279636_LACEY_MATERIALS_SUPPL.xlsx-Table_S8-Unnamed_8

Genes (231): ACTN4, ADD1, AGPAT3, AHCYL2, AKTIP, AMFR, ANLN, APEX1, APH1A, ARCN1, ARF4, ARFIP1, ARHGAP18, ARL6IP1, ARL6IP5, ARRB1, ASPH, ATF6B, ATG4A, ATG4C, ATL3, ATP1A1, ATP2A2, ATP2A3, ATXN2L, BCAP29, BECN1, BFAR, BSG, BTF3, BZW2, CALD1, CALR, CAMLG, CAPN2, CAPZB, CARD19, CAT, CAV1, CCDC47, CD2AP, CDC50A, CEMIP2, CERS5, CHMP2B, CHMP3, CHMP4B, CHMP6, CHP1, CISD2, CKAP5, CLCC1, CLCN4, CNN2, COPA, COPZ1, CPED1, CRAT, CREB3L2, CRTAP, CTDNEP1, CTNS, CTSZ, CYB561A3, CYB5R4, DAB2, DBN1, DDX19B, DDX41, DENND1B, DGKD, DIAPH3, DLG1, DPM1, DUS2, ELOVL6, ENTPD5, ENY2, EPS15L1, ERC1, ESYT2, FADS2, FAR2, FDFT1, FLOT2, FMO5, FYCO1, GALNT1, GET1, GLYATL2, H3C1, H3C10, H3C2, H3C4, HADHB, HDLBP, HNRNPK, HOOK3, HSD17B12, HSD17B3, HTRA2, IDH1, IFITM3, JKAMP, KDELR2, KIFAP3, LAMP2, LCA5, LCLAT1, LGMN, LMAN1, LRRC59, LRRC8D, LYST, MAN1A1, MBOAT2, MCTP1, MGLL, MGST2, MINPP1, MLC1, MLEC, MSRB3, MVB12B, MYH9, MYO5A, NACA, NXT2, OS9, P4HB, PARK7, PCMT1, PEX3, PIGU, PIK3C3, PIP4P2, PKN2, PLA2G4A, PLEKHF2, PLOD2, POMGNT2, POU2F1, PPP1R15A, PRDX1, PRKCD, PSEN1, PTP4A1, RAB10, RAB14, RAB18, RAB32, RAB3C, RAB4A, RAB5B, RAB6A, RAB6B, RAB7A, RAPGEF2, REEP3, RHEB, RNF103, RNF122, RNF5, RPL14, RPS26, RRAS2, RTN4, SACM1L, SC5D, SCFD2, SDCBP, SEC22A, SEC22B, SEC62, SENP2, SERAC1, SET, SH3GLB1, SLA2, SLC35D1, SLC9A6, SNAP29, SNX12, SNX16, SNX24, SORT1, SPCS3, SPTBN1, SREBF2, STX5, STXBP1, SUMF2, SURF4, SVIP, TAPBP, TBXAS1, TESPA1, TEX2, TFPI, THBS1, TICAM2, TMBIM6, TMCC1, TMED10, TMED5, TMED7, TMED9, TMEM106C, TMEM170A, TMOD3, TMX1, TMX4, TSPAN15, TWF2, TXNDC11, TXNDC5, UGGT2, VAPA, VKORC1, VMA21, VPS37A, VPS37B, VPS53, VRK2, VTI1B, VWF, WASF2, WLS, YWHAB, ZDHHC2, ZFAND2B
Column: 2021_279636_LACEY_MATERIALS_SUPPL.xlsx-Table_S8-Unnamed_11

Genes (224): ACTN4, ADD1, AGPAT3, AHCYL2, AKTIP, AMFR, ANLN, APEX1, APH1A, ARCN1, ARF4, ARFIP1, ARHGAP18, ARL6IP1, ARL6IP5, ARRB1, ASPH, ATF6B, ATG4A, ATG4C, ATL3, ATP1A1, ATP2A2, ATP2A3, ATXN2L, BCAP29, BECN1, BFAR, BSG, BTF3, BZW2, CALD1, CALR, CAMLG, CAPN2, CAPZB, CARD19, CAT, CAV1, CCDC47, CD2AP, CDC50A, CERS5, CHMP2B, CHMP4B, CHMP6, CHP1, CISD2, CLCC1, CLCN4, CNN2, COPA, COPZ1, CPED1, CRAT, CREB3L2, CRTAP, CTDNEP1, CTNS, CTSZ, CYB561A3, CYB5R4, DAB2, DBN1, DDX19B, DDX41, DENND1B, DGKD, DIAPH3, DLG1, DPM1, DUS2, ELOVL6, ENTPD5, ENY2, EPS15L1, ERC1, ESYT2, FADS2, FAR2, FDFT1, FLOT2, FMO5, FYCO1, GALNT1, GET1, GLYATL2, H3C1, H3C10, H3C2, HADHB, HDLBP, HOOK3, HSD17B12, HSD17B3, HTRA2, IDH1, IFITM3, IRAG2, JKAMP, KDELR2, KIFAP3, LAMP2, LCA5, LCLAT1, LGMN, LMAN1, LRRC59, LRRC8D, LYST, MAN1A1, MBOAT2, MCTP1, MGLL, MGST2, MINPP1, MLC1, MLEC, MSRB3, MVB12B, MYH9, MYO5A, NACA, NXT2, OS9, P4HB, PARK7, PCMT1, PEDS1, PEX3, PIGU, PIK3C3, PIP4P2, PKN2, PLA2G4A, PLEKHF2, PLOD2, POMGNT2, POU2F1, PPP1R15A, PRDX1, PRKCD, PSEN1, PTP4A1, RAB10, RAB14, RAB18, RAB32, RAB3C, RAB5B, RAB6A, RAB6B, RAB7A, RAPGEF2, RARS1, REEP3, RHEB, RNF122, RNF5, RPL14, RPS26, RRAS2, RTN4, SACM1L, SC5D, SCFD2, SDCBP, SEC22A, SEC22B, SEC62, SENP2, SERAC1, SET, SH3GLB1, SLA2, SLC35D1, SLC9A6, SNAP29, SNX12, SNX16, SNX24, SORT1, SPCS3, SPTBN1, SREBF2, STX5, STXBP1, SUMF2, SURF4, SVIP, TAPBP, TBXAS1, TESPA1, TEX2, TFPI, THBS1, TMBIM6, TMCC1, TMED10, TMED5, TMED9, TMEM106C, TMEM170A, TMOD3, TMX1, TMX4, TSPAN15, TWF2, TXNDC11, TXNDC5, UGGT2, VAPA, VKORC1, VMA21, VPS37A, VPS37B, VRK2, VTI1B, VWF, WASF2, WLS, YWHAB, ZDHHC2, ZFAND2B
Column: 2021_279636_LACEY_MATERIALS_SUPPL.xlsx-Table_S9-Unnamed_7

Paper: PMC9335091 (part 2 of 2)
